Paper: PMC3176258
Source: Rummagene, which extracts columns of genes from supplementary tables. Genes are given as human symbols even where the study used another organism, and not in the table's order.

Column: 1471-2164-12-399.nxml--Gene_Symbol
Caption: Even though the data set contains genes with p-values down to **1**  Prediction SignatureABATABHD5ACER2ACLYACTR10ADAM20ALDH18A1ALDH1B1ANAPC1ANAPC5ANKRA2ARFGAP3ARHGAP9ASB7ATP6V0D1//ATP6V0D1ATP6V0E1ATP6V1HBCL7ABIN2BLMHBXDC1//RPF2C11orf61C11orf67//INTS4C12orf57C13orf18C15orf24C19orf46//ALKBH6C19orf54C1orf174C1orf183C20orf111C20orf24C3orf62//USP4C9orf89CARM1CD33CD86CD93COX7A2LCRHBPCSGALNACT2CYP51A1DDRGK1DDX19ADDX21DHCR24DHCR7DHX33DNAJB4DNAJB9DNAJC5DNAJC9DRAM2//CEPT1DTD1EDEM2EVI2BFAM36A//NCRNA00201FAM86AFASFASNFBXO10//TOMM5FDPSL2AFDXRFOXO4FTHL5FUCA2GAS2L3GDAP2GDF11GLRXGNL3LGNPNAT1GSRGTF2IRD2//GTF2IRD2BGTF3C2HBP1//COG5HIST1H1CHIST1H1EHIST1H2AEHIST1H2BEHIST1H3GHIST1H3JHIST1H4AHIST-2H2AC//2H2AA3//2H2AA4HIST-2H2BF//2H2BE//2H2BAHMGB3HMGCR//HMGCRHMGCS1//HMGCS1HMOX1HNRNPLIRS2ISCUISG20L2KCNE3KGFLP1//FGF7//KGFLP2//FLJ20444LPAR1LRPPRCLY96MAP2K1//SNAPC5MAPK13METTL2AMGST3MRPL30MRPL4MRPS17//GBAS//ZNF713MTPAP//LOC729668MTRNBR1NIP7NLRP12NOL6NQO1NRBP1NUBPLNUDT14NUFIP1NUP153OR5B21PASKPAWRPDAP1PDE1BPFASPHLDA3PIK3AP1PINK1PMM2PNO1POLR2EPOLR3EPPM1D//PPM1DPREX1PSTPIP1PTMARAB33BRENBPRFC2RNASEH1RNF146RNF24RNF26RPSA//SNORA62RPUSD2RRP12RXRASCARB2SERBP1SFPQ//SFPQSLC25A32//DCAF13SLC35B3SLC37A4SLC5A6SMPD4SNHG1//SNORD26SNHG12SNORA45SNX27SPNS2//MYBBP1ASPRY2SQLESREBF2ST3GAL6STK17BTAPT1TAS2R5TBCELTCTN2TLR6TMEM150BTMEM55ATMEM59TMEM97TNFRSF10CTOMM34TOMM40TP53I3TP53INP1TWF2//TLR9TXNRD1UFC1USP10VAMP3VARSVPS37AZNF211ZNF223ZNF561ZNF79---
Genes (158): DHCR7, RXRA, POLR2E, METTL2A, PFAS, ANKRA2, DDX21, GLRX, TMEM59, ANAPC1, COX7A2L, NOL6, PHLDA3, TAS2R5, MTR, RNF146, FAS, ISG20L2, TP53I3, STK17B, CARM1, TCTN2, ALDH18A1, H4C1, TNFRSF10C, RRP12, PTMA, GAS2L3, SNX27, TXNRD1, PNO1, CRHBP, NQO1, USP10, H3C12, HMOX1, SLC37A4, NBR1, RNF24, PIK3AP1, PSTPIP1, EDEM2, CYP51A1, SPRY2, FUCA2, LRPPRC, OR5B21, LY96, UFC1, NUDT14, ISCU, PIP4P2, C1orf174, FASN, PDAP1, ABAT, TOMM34, OSER1, GNL3L, VPS37A, IRS2, GSR, H2AC8, C12orf57, ATP6V0E1, GDAP2, DNAJB9, DHCR24, NRBP1, RAB5IF, CD86, TMEM150B, RNF26, H1-4, H3C8, SCARB2, ST3GAL6, SMPD4, NIP7, BLMH, DHX33, TAPT1, CARD19, EVI2B, CSGALNACT2, DDRGK1, ALDH1B1, GTF3C2, TLR6, FOXO4, MRPL4, PAWR, TOMM40, EEF2KMT, SLC5A6, LPAR1, ADAM20, SERBP1, TMEM97, ACTR10, RFC2, CD33, PASK, ASB7, BCL7A, ACTMAP, PDE1B, ZNF561, GDF11, SLC35B3, TBCEL, DTD1, PINK1, ZNF211, BIN2, ZNF79, PREX1, MRPL30, VAMP3, MAPK13, KCNE3, NUBPL, RUBCNL, RPUSD2, DNAJB4, MSANTD2, HMGB3, ARFGAP3, NUP153, EMC7, MGST3, NLRP12, SREBF2, H1-2, PMM2, DNAJC9, ACLY, SQLE, FDXR, ABHD5, ATP6V1H, POLR3E, INKA2, DDX19A, ZNF223, HNRNPL, VARS1, NUFIP1, ACER2, ARHGAP9, RAB33B, ANAPC5, RENBP, DNAJC5, CD93, RNASEH1, GNPNAT1, TP53INP1
